Paper: PMC10828824
Source: Rummagene, which extracts columns of genes from supplementary tables. Genes are given as human symbols even where the study used another organism, and not in the table's order.

Column: mmc3.xlsx-Figure3-number-of-publications-Gene
Genes (70): PLAGL2, UQCC1, PIGU, ROMO1, C20orf173, TRPC4AP, XKR7, MMP24OS, TP53INP2, RBM12, REM1, SUN5, MYH7B, MAPRE1, KIF3B, TTLL9, HCK, FOXS1, CEP250, MCTS2, EIF2S2, DYNLRB1, NCOA6, CDK5RAP1, CBFA2T2, PROCR, ZNF341, TM9SF4, MYLK2, ITCH, MAP1LC3A, HM13, COMMD7, POFUT1, CPNE1, NECAB3, ID1, AHCY, GSS, MMP24, ERGIC3, PDRG1, SPAG4, TPX2, C20orf203, RBM39, ASXL1, EFCAB8, PHF20, RALY, DUSP15, DNMT3B, CHMP4B, GDF5, C20orf144, PXMP4, E2F1, GGT7, BCL2L1, CCM2L, SACK1C, ASIP, SNTA1, NFS1, ACSS2, NOL4L, COX4I2, EIF6, EDEM2, ACTL10
